Paper: PMC12886414
Gene lists read by software from the paper's tables and supplementary files (Rummagene). Names were converted to human gene symbols, whatever the organism studied; row order is not kept.

Column: fcimb-15-1715309.nxml-Table_5-Characteristic
Genes (5): ALB, CHDH, DCLK3, GPT, VCL
